Source: Rummagene, which extracts columns of genes from supplementary tables. Genes are given as human symbols even where the study used another organism, and not in the table's order.

Genes (252): ABLIM1 ACACB ACO2 ACOT11 ACTC1 ACTN2 ADAM23 ADPRHL1 AKAP13 AKAP6 ALPK2 ANK2 ANK3 ANKRD1 ANO5 AOPEP AQP7 ART3 ASAH1 ASB15 ATP1A2 ATP1B1 ATP2A2 B4GALNT3 BCO2 CACNA1C CACNA2D3 CACNB2 CAMK2D CAP2 CASQ2 CBR4 CCDC141 CCSER1 CD36 CDH13 CDH2 CDIN1 CERS6 CHPT1 CHRM2 CKMT2 CLIC5 CMYA5 CORIN CPEB4 CSDC2 CSRP3 CTNNA3 DAPK2 DES DGKG DGLUCY DLG2 DMD DOCK3 DPF3 DPY19L2 DTNA EFNA5 EIF1B ERBB4 ESRRG EXOC6B EXOG EYA4 FABP3 FBN2 FBXO40 FGF12 FHIP1A FHIT FHL2 FHOD3 FILIP1 FRY FSD2 FYB2 GALNT17 GAS2 GATA4 GCNT2 GMPR GOT1 GPAT3 GRAMD1B GREB1L GRXCR2 HACD1 HADHB HDAC9 HMGN3 HOMER1 HOOK2 HSDL2 HSPB7 IL1RAPL1 JPH2 KANK1 KBTBD12 KCND3 KIF21A KLHL24 KLHL31 KLHL7 LARGE1 LDB3 LIMCH1 LMO7 LMOD2 LPL LRRC2 LRRC39 LRRFIP2 LRRTM3 MAGI1 MAP3K20 MAST4 MDH1 MICAL3 MITF MLIP MPC1 MPP3 MTFR1 MTUS2 MYBPC3 MYH6 MYH7 MYH7B MYL12A MYL2 MYL3 MYLK3 MYO18B MYOCD MYOM1 MYOM2 MYOM3 MYOZ2 MYPN NCAM1 NCEH1 NCKAP5 NDRG4 NEBL NEK10 NEXN NIBAN1 NLGN1 NRAP NUDT4 OBSCN PACRG PALLD PALMD PAM PATJ PCDH7 PDE3A PDE4DIP PDE7A PDK4 PDLIM5 PDZRN3 PHACTR1 PIP5K1B PKP2 PLCL1 PLCL2 PLCXD3 PLEKHA5 PLN POPDC2 PPARGC1A PPFIBP1 PPM1K PPP1R12B PPP1R13B PPP1R1C PPP1R9A PPP2R3A PRELID2 PRKAA2 PRKN PSD3 PTPRM PXDNL QKI RALYL RASGRP3 RBFOX1 RBM20 RBM24 RCAN2 RETREG1 RGS6 RNF150 RNF207 ROR1 RYR2 SAMD4A SCN5A SGCD SGCG SH3RF2 SLC1A3 SLC25A36 SLC25A4 SLC4A3 SLC7A6 SLC8A1 SLMAP SMYD1 SMYD2 SORBS1 SORBS2 SPHKAP SRL STK33 SVIL SYNPO2 TACC2 TANC1 TBC1D4 TCAP TECRL TENM2 TENT5A THSD4 TMEM178B TMEM182 TMEM65 TMEM71 TNIK TNNI3 TNNT2 TPM1 TRDN TRIM54 TRPM7 TTN TXNIP USP13 USP28 VIPR2 VWA8 VWC2 WDPCP WNK2 XIRP2 XPR1
Column: jciinsight-7-154633-s112.xlsx-in-Name
Caption: Supplemental table 7

Genes (109): ABCA10 ABCA6 ABCA8 ABCA9 ABI3BP ACSM3 ADAMTSL3 ADD3 ADGRB3 ADGRD1 ADH1B AKT3 APOD BICC1 BNC2 C1S C3 C7 CARMIL1 CDH19 CDK14 CELF2 CFD CFH CLMP COL12A1 COL15A1 COL1A2 COL4A1 COL4A3 COL4A4 COL5A2 COL6A1 COL6A2 COL6A3 COL8A1 DCLK1 DCN DDR2 EBF1 EBF2 EGFR EPB41L2 FBLN1 FBLN5 FBN1 FBXL7 FN1 FNDC3B FOXP2 GAS7 GFPT2 GLIS3 GPX3 GRK5 GSN KAZN KCNT2 LAMA2 LAMB1 LAMC1 LGR4 LPAR1 LRP1 LTBP1 MAML2 MECOM MGP MGST1 MRC2 NAALADL2 NCAM2 NEGR1 NFIA NOVA1 NOX4 PDGFD PID1 PLA2G5 PLCB1 PRICKLE2 PTGIS PTPRD RBMS3 ROBO1 RORA SCARA5 SCN7A SDC2 SESTD1 SLIT2 SMAD3 SNED1 SOBP SPATA6 SPOCK1 SSBP2 SVEP1 TFPI TGFBR3 THBS2 TNXB TRPS1 TSHZ2 TTC28 UNC5C UST VCAN VIT
Column: jciinsight-7-154633-s112.xlsx-in-Unnamed_4
Caption: Supplemental table 7

Genes (43): ABCC9 ADAMTS9 APBB2 ARHGAP10 ARHGAP42 BMP5 CALD1 CD36 CLMN DLC1 EBF2 EGFLAM EPS8 FRMD3 GUCY1A1 GUCY1A2 IGFBP7 INPP4B LHFPL6 LPP MAP1B MYO1B NBEAL1 NGF NOTCH3 NR2F2 PARD3 PDE1C PDGFRB PDZD2 PLA2G5 PLCB4 PRKG1 PTEN PTH1R RGS5 RIPOR3 RNF152 SH3RF1 SLC16A12 SOX5 SPARCL1 STEAP4
Column: jciinsight-7-154633-s112.xlsx-in-Unnamed_8
Caption: Supplemental table 7

Genes (68): A2M ADAMTS9 ADGRF5 ADGRL4 AFDN ANO2 ARHGAP29 ARHGAP31 ASAP1 BTNL9 CADPS2 CCNY CDK17 CRIM1 CYYR1 DIPK2B DOCK4 DOCK9 ELMO1 EMCN ENG EPAS1 ERG F8 FLI1 FLT1 FRYL GALNT18 GNAQ GRB10 ITGA1 ITGA6 KIAA1217 LDB2 LRMDA MAGI1 MCF2L MECOM NEDD9 NOTCH4 PECAM1 PITPNC1 PLCB1 PLEKHG1 PLXDC2 PLXNA2 PREX2 PRKCH PTPRB PTPRG PTPRM RALGAPA2 RAPGEF1 RASGRF2 RFTN1 RIN2 SEC14L1 SHANK3 ST6GALNAC3 SYNE1 SYNE2 TACC1 TCF4 TEK TMTC1 TPO UTRN VWF
Column: jciinsight-7-154633-s112.xlsx-in-Unnamed_12
Caption: Supplemental table 7

Genes (161): ABCA1 ACAP2 ACSL1 ADAP2 AGFG1 ALOX5 AOAH AP2A2 ARHGAP15 ARHGAP18 ARHGAP26 ATG7 ATP8B4 BCAT1 BMP2K CAMK1D CCDC88A CD163 CD163L1 CEMIP2 CHST11 CHST15 CMIP CMKLR1 COLEC12 CPM CSF1R CTSB CYRIB CYTH1 DAPK1 DENND1A DIP2B DISC1 DMXL2 DNAAF9 DOCK11 DOCK2 DOCK4 DOCK8 DPYD EIF4G3 ELMO1 EMB EPB41L3 EPS15 ETV6 F13A1 FCHSD2 FGD4 FKBP5 FLI1 FMN1 FMNL2 FNBP1 FRMD4A FRMD4B FYB1 GAS7 GNAQ GRB2 GRK3 HCK HCLS1 HDAC9 IL10RA INPP5D IQGAP1 IQGAP2 ITPR2 ITSN1 JARID2 KCNMA1 KYNU LCP2 LDLRAD4 LGMN LRMDA LYN LYVE1 MAF MAMDC2 MAN1A1 MANBA MAP3K1 MARCHF1 MCTP1 ME1 MEF2C MERTK MGAT5 MRC1 MS4A4A MS4A4E MS4A6A MSR1 MTSS1 MYO1F MYO5A NAV2 NCKAP1L NPL NRP2 PARP8 PDE4B PDGFC PIK3AP1 PIK3R5 PLXDC2 PREX1 PTPRC PTPRJ RAB31 RBM47 RBPJ RGL1 RIN3 RNF130 RNF144B RNF149 RNF213 RREB1 RTN1 RUNX1 SCN9A SELENOP SFMBT2 SIGLEC1 SIPA1L1 SKAP2 SLC1A3 SLC2A9 SLC9A9 SLCO2B1 SMAP2 SNX29 SPIDR SPRED1 SPTLC2 SRGAP2 STAB1 STARD13 STX7 SYK TBC1D14 TBC1D22A TBXAS1 TET3 TFEC TGFBI TLR2 TNS3 TRPS1 VAV3 VOPP1 WDFY2 WDFY3 WWP1 ZEB2 ZFP36L1 ZSWIM6
Column: jciinsight-7-154633-s112.xlsx-in-Unnamed_16
Caption: Supplemental table 7

Genes (60): AKNA ANKRD44 AOAH APBB1IP ARAP2 ARHGAP15 ATXN1 BCL11B CARD11 CCDC88C CCND3 CD247 CD96 CDC42SE2 CHST11 CNOT6L CYRIB DOCK10 DOCK2 DOCK8 EMB ETS1 FNBP1 FYB1 FYN GNG2 IKZF1 IKZF3 INPP5D IQGAP2 ITGA4 ITGAL ITK MBNL1 PARP8 PCNX1 PIK3R5 PIP4K2A PITPNC1 PRKCB PRKCH PRKCQ PTPRC RABGAP1L RASA2 RIPOR2 RUNX1 SAMD3 SEMA4D SKAP1 SMCHD1 STAT4 STK10 STK4 SYNE2 SYTL3 TC2N THEMIS TNFAIP8 TNRC6B
Column: jciinsight-7-154633-s112.xlsx-in-Unnamed_20
Caption: Supplemental table 7

Genes (40): ACTA2 ADAMTS1 ADAMTS9 APBB2 ARHGAP10 ARHGEF7 CACNA1C CALD1 CARMIL1 CLMN DLC1 HIP1 IGFBP7 IRAG1 ITGA8 KALRN LAMA3 LMOD1 LPP MCAM MYH11 NFASC NTRK3 PDE3A PDGFRB PIP5K1B PLA2G5 PPP1R12A PRKG1 PTPRG RBPMS RCAN2 RGS6 SLIT3 SOX5 SPARCL1 TBC1D1 TBX2 ZBTB7C ZFHX3
Column: jciinsight-7-154633-s112.xlsx-in-Unnamed_24
Caption: Supplemental table 7

Genes (186): ABCA1 ACACA ACACB ACO1 ACSL1 ACSS2 ACVR1C ADAM12 ADAMTS12 ADH1B ADIPOQ ADIPOR2 ADRA1A AGBL4 AGPAT2 AKAP12 ALDH1L1 ANO6 APBB1IP APMAP APOL6 AQP7 ARHGAP20 ASPH ATOSA ATP9A BCKDHB BCL2 C19orf12 C2CD2 CABLES1 CD96 CHKA CIDEA CIDEC CLMP CNTFR COL4A1 COL4A2 CPM CSAD CTIF CYB5A DGAT2 DHDDS DHRS3 DOCK11 EBF1 ECHDC1 ECHDC2 EFNA5 EHBP1 ELL2 ELMOD3 ELOVL5 EYA2 FABP4 FAM13A FASN FGF13 FOXO1 FOXP2 FRMD4A FZD4 GABRE GBE1 GDPD5 GHR GPAM GPC6 GPD1 GPT2 GRK3 GSE1 GYG2 HACD2 HK2 HPSE2 HSDL2 IGF1 INSR IRS2 ITIH5 ITPR2 ITSN1 KCNIP2 KLB LAMA4 LDLRAD3 LGALS12 LGR4 LIMA1 LIMS1 LIPE LPIN1 LPL LVRN MAGI2 MAOA MAPK10 MAST4 MCCC1 MDFIC MGST1 MLXIPL MME MOGAT1 MREG MYCBP2 NHS NTM NWD2 OGA OSBPL1A PALMD PC PCCA PCED1B PCK1 PCOLCE2 PCSK5 PDE3B PDGFC PDXK PECR PFKFB1 PFKFB3 PLAAT3 PLIN1 PLIN4 PLIN5 PLXNA4 PNPLA2 PPARG PPP2R1B PPP2R5A PRICKLE2 PRKAG2 PRKAR2B PRXL2A PSMA1 PTGER3 PTPRF PTPRS PXDN RHOBTB3 RTN3 RTN4 SAT1 SEMA3A SEPTIN11 SH3KBP1 SIK2 SLC16A7 SLC19A3 SLC1A3 SLC22A3 SLC7A6 SLIT3 SLTM SNX9 SORBS1 SORT1 SOS1 SOX5 SPON1 TCF7L2 TEAD1 TENM3 TENM4 TGFBR3 THRB TLE1 TLN2 TMEM131L TMEM132C TMEM135 TMEM164 TNFAIP8 TPRG1 TRHDE TRPS1 TWIST2 UBE2E2 VKORC1L1 ZNF117
Column: jciinsight-7-154633-s112.xlsx-in-Unnamed_28
Caption: Supplemental table 7

Genes (128): ACTN1 ADAMTS9 ADAMTSL1 ADGRF5 ADGRG6 AFAP1L1 ANO2 ARGLU1 ARHGAP26 ARHGAP29 ASAP1 ATL2 ATP8B1 BACE2 BMPR2 CADPS2 CALCRL CCSER1 CD2AP CD9 CDH11 CEMIP2 CGNL1 CHSY1 CMIP CPNE8 CRIM1 CYTH1 DAPK1 DENND1A DOCK4 DOCK9 ECE1 EFNB2 EGFL7 EIF4G3 ELMO1 EMCN ENG EPB41L4A EPHA4 ERG ETS1 FCHSD2 FGD5 FLI1 FLNB FLT1 GMDS GNA14 GULP1 HEG1 HIBCH HIPK2 HMCN1 HSPG2 IL1R1 IL4R IL6ST ITGA9 ITPR1 ITPR2 KIAA1671 LDB2 LEPR LRBA LRIG3 LRMDA MECOM MYRIP NEDD4 NEDD9 NFIB NHSL2 NOSTRIN NPR3 NRG3 NTN1 NXN PCDH15 PCDH7 PCED1B PDE7B PECAM1 PELI2 PGM5 PIK3C2A PITPNC1 PKHD1L1 PLEKHG1 PLXDC2 PLXNA2 PODXL POSTN PPFIBP1 PPM1H PRKCH PTK2 PTPRB RALGAPA2 RAPGEF4 RAPGEF5 RASAL2 SETBP1 SHANK3 SHROOM2 SLCO2A1 SMAD6 SMOC1 SPTBN1 ST6GAL1 ST6GALNAC3 ST8SIA6 SULF2 SYNE1 TEK TFPI TGM2 THSD7A TIAM2 TLL1 TMEM108 TMEM132C TMTC1 TSPAN9 VGLL4 VWF WWTR1
Column: jciinsight-7-154633-s112.xlsx-in-Unnamed_32
Caption: Supplemental table 7

Genes (8): BMP2K COLEC12 F13A1 FMN1 MAN1A1 PIP4K2A RBM47 RBPJ
Column: jciinsight-7-154633-s112.xlsx-in-Unnamed_36
Caption: Supplemental table 7

Genes (9): C3orf52 CACNA1C COBL CORIN JPH1 PDE3A PPP1R14C SLCO5A1 TRIM55
Column: jciinsight-7-154633-s112.xlsx-in-Unnamed_40
Caption: Supplemental table 7

Genes (47): ADGRB3 ADGRL3 ANK3 ASTN2 BCL2 CADM1 CADM2 CDH19 CHL1 CLIC4 DOCK5 DST EHBP1 FIGN FOXO1 FRMD4A FRMD5 GPM6B GRIK2 IQGAP2 ITGB8 KCNMB4 KIAA1217 KIRREL3 KLHL29 LGI4 LPAR1 NCAM2 NEGR1 NKAIN3 NRXN1 NRXN3 NTM PLCB1 PRIMA1 PRKCA SAMHD1 SCN7A SHISA9 SLC35F1 SORCS1 ST6GALNAC5 STARD13 TENM3 WSB1 XKR4 ZNF536
Column: jciinsight-7-154633-s112.xlsx-in-Unnamed_44
Caption: Supplemental table 7

Genes (24): ARHGAP15 ARHGAP18 BMP2K CDK15 CPA3 DOCK10 FER HPGDS IKZF1 IL18R1 KCNMA1 KIAA1549 KIT LRMDA MCTP2 NTM PRKCA SLC24A3 SLC38A11 SLC8A3 SMYD3 STX3 SYTL3 TNIK
Column: jciinsight-7-154633-s112.xlsx-in-Unnamed_48
Caption: Supplemental table 7

Genes (125): ADAM10 ADAM19 AFAP1L1 AFDN AKAP12 APP ARHGAP29 ARL15 ASAP1 AUTS2 BACE2 BMP2K CALCRL CATSPERB CCL21 CD36 CDK17 CHST15 COLEC12 CRIM1 DIPK2B DLG1 DLGAP2 DOCK1 DOCK5 DOCK9 EFNA5 ELK3 ELMO1 ERG EXOC6 FLI1 FLNB FLRT2 FLT4 FRMD4B FRMD6 GALNT18 GLS GPM6A GRAPL HECW2 IL7 ITGA1 ITGA9 KALRN KAT6A KDR KIAA1671 L3MBTL4 LDB2 LIMK2 LRMDA LRRC1 LYN MACF1 MAF MAGI1 MAP3K1 MMRN1 MPP7 MRC1 NFAT5 NHSL1 NR2F1 NRG3 NRP2 NXN PALD1 PARD3B PARD6G PDE4D PDE7B PECAM1 PGM5 PIEZO2 PKHD1L1 PLCE1 PLEKHG1 PLSCR4 PLXDC2 PPFIBP1 PPP1R16B PRKCH PROX1 PTPN14 PTPRB PTPRE RAI14 RALGAPA2 RAPGEF5 RASGRP3 RELN RHOJ RPGR RPS6KA2 SASH1 SBF2 SEMA3A SEMA3D SEMA6A SHANK3 SKAP2 SLC22A23 SMAD1 SNTG2 ST6GALNAC3 STK32B STON2 STOX2 SULF2 TANC1 TANC2 TBX1 TC2N TFPI TGFBR2 TMTC1 TSHZ2 TSPAN5 UTRN VAV3 ZDHHC14 ZFPM2 ZNF521
Column: jciinsight-7-154633-s112.xlsx-in-Unnamed_52
Caption: Supplemental table 7

Genes (496): AAK1 ABCB1 ABI1 ABI2 ABL2 ACAT1 ACSL3 ACSL4 ACSM1 ACTA1 ACTA2 ACTC1 ACTG1 ACTN1 ACTN2 ACTN4 ACTR2 ACTR3 AGAP1 AGFG1 AGO2 AHCTF1 AHCYL2 AHNAK AKT3 AMBRA1 ANKRD28 AP2A2 AP3B1 ARID1A ARIH1 ARPC5 ATF4 ATF6 ATG5 ATM ATP1A2 ATP1B3 ATP2A2 ATP2B1 ATXN1 BACH1 BACH2 BAG3 BAZ1B BCR BMPR1A BPTF BRAF BRD4 BSG BTRC CALCOCO2 CAMK2D CAMK2G CANX CAPZA2 CAPZB CAT CBFA2T2 CBFB CBL CCDC6 CCNC CCNH CD247 CD2AP CD44 CDC42 CDC73 CDK5RAP2 CDK8 CEBPB CEBPD CEP170 CEP192 CHPT1 CIRBP CKB CLASP1 CLINT1 CLIP1 CLK1 CLTA CNOT1 CNOT2 CNTRL COG5 COL12A1 COL4A3 COL4A4 COL6A2 COL8A1 COX4I1 CREBBP CSNK1A1 CTBP2 CTNNA1 CTNNB1 CTSL CUL3 CYC1 CYLD DCN DDX18 DDX21 DDX24 DDX5 DENND1A DES DHX15 DIAPH1 DISC1 DNM2 DNM3 DYNC1H1 DYNLT1 DYRK1A E2F3 EEF1A1 EGF EGR1 EIF3A EIF3D EIF3E EIF3H EP300 EPB41L3 EPS15 ERC1 ESR2 ETS1 ETS2 EYA2 FAM20C FASN FBXW11 FBXW4 FBXW7 FGF7 FGFR1 FHL2 FLNC FN1 FOS FOXK2 FOXO3 FUS FYN GAB1 GAB2 GABARAPL1 GABPB2 GAK GAPVD1 GIGYF2 GLRX GNA12 GNA13 GNB1 GNG12 GOLGA4 GRAP2 GRB2 GRK5 GSK3B GTF2I H2AC6 H2AJ H3-3B HDAC4 HIF1A HLA-A HLA-B HNRNPA2B1 HNRNPC HNRNPD HNRNPDL HNRNPH1 HNRNPM HNRNPR HNRNPU HOOK2 HP1BP3 HSF1 HSP90AA1 HSP90AB1 HSPB1 HSPG2 HSPH1 HTT HUWE1 ID2 IGF1R IGF2R ILK INPP4A INSR IQGAP1 IRF2 IRS2 ITCH ITGA11 ITGA7 ITGAV ITGB1 ITGB5 ITPR1 ITSN2 JAK1 JAK3 KAT2B KDM6A KIF13B KIF1B KITLG KLF12 KMT2C KPNA5 KSR1 KTN1 LARP1 LCOR LNX1 LRP1 LRRFIP1 LUC7L LUC7L3 MACF1 MAF MAP1LC3A MAP3K1 MAP3K3 MAP3K5 MAP4 MAP4K4 MAPK1 MAPK14 MAPK8 MAPKAPK2 MARK3 MBD2 MCC MDH1 ME1 MED13 MED15 MED4 MEIS1 MPRIP MRTFA MSI2 MT2A MTHFD1 MTHFD1L MTMR3 MYBPC3 MYH11 MYH7B MYH9 MYL2 MYL6 MYL9 MYO10 MYO18A MYO1B MYO6 MYOZ2 NAMPT NAP1L1 NAV1 NCKAP1 NCOA1 NCOA2 NCOA3 NCOR1 NCOR2 NDE1 NDRG1 NEDD4L NF1 NFATC2 NFKBIA NHERF2 NIN NME3 NR2F2 NR4A1 NT5C NUFIP2 NUMB NUP98 OBSL1 OFD1 OGDH PABPC1 PABPN1 PAFAH1B1 PAPOLA PAXBP1 PBX1 PCDH7 PDS5A PHKB PHLDB2 PIAS1 PICALM PIK3C2A PIK3C2B PIK3CA PIK3CD PIK3R1 PIP5K1C PLEKHA7 PLOD2 PNN POLR2B POU2F1 PPARGC1A PPP2R1B PPP2R2A PPP2R5A PPP2R5C PPP2R5E PPP3CA PPP6R3 PRKACB PRKCB PRKCE PRP4K PSMA3 PSME4 PTBP3 PTK2 PTPN12 PTPN14 PTPRJ RAB11A RAB1A RAB2A RAF1 RANBP9 RAP1A RAP1B RAPGEF2 RASAL2 RB1 RBFOX2 RBL2 RBM25 RBM39 RBMX RBPMS RCOR1 RHOB RHOQ RLF RNF213 RNPS1 ROR1 RPL10 RPL13 RPLP0 RPS21 RPS7 RPS8 RPTOR RRBP1 RREB1 RTN4 RUNX1T1 RYR2 SAFB SCARB2 SCO1 SDC2 SDCBP SEC24A SEC24B SEC61B SF1 SF3A2 SFPQ SGMS1 SH3PXD2A SIK2 SIPA1L1 SIPA1L3 SKI SLC39A14 SLC4A7 SMAD2 SMAD3 SMARCA2 SMARCC1 SMC1A SMURF1 SMURF2 SND1 SNX9 SON SP1 SPAG9 SPEN SPOP SPTBN1 SQSTM1 SREBF1 SRPK1 SRPK2 SRRM2 SRSF10 SRSF11 SRSF2 SRSF5 SRSF7 ST3GAL6 ST6GAL1 STAT1 STAT3 STAU1 STIM1 SVIL TAF1 TAOK1 TBL1X TBL1XR1 TCAP TCF12 TCF4 TCF7L1 TEC TFCP2 TFG TGFBR2 TGOLN2 THBS1 THOC2 THRB TIAM1 TJP1 TMOD1 TMOD3 TNNI3 TNNT2 TNPO1 TNRC6A TNS2 TNS3 TNXB TP53 TPM2 TRA2A TRAF3 TRDN TRIM63 TRPC4AP TSC22D1 TTN TUBA1B TXK UACA UBC UBE2D3 UBE2E1 UBE2E2 UBE2G1 UBE2H UBE2K UBE2R2 UBR4 UBR5 USP9X VAV3 VCAN VCL VCP VDAC3 VEGFA VIM VPS29 WASF2 WASF3 WNK1 XPO1 XRN2 YAP1 YWHAE YWHAG YWHAZ ZC3HAV1 ZEB1 ZFP36L2 ZHX2 ZMYM2 ZNF638
Column: jciinsight-7-154633-s111.xlsx-COVID-19__v_RefControl-Gene
Caption: Supplemental table 13

Genes (259): ABI1 ABL1 ABL2 ACIN1 ACTN4 ACTR2 ACTR3 AFF4 AGO2 AP2B1 APP ARHGEF6 ARID5B ARIH1 ARPC2 ATP1B3 BAZ1A BAZ1B BRD4 CACNA2D3 CACNB2 CAMK2G CAPZB CBFA2T2 CBFA2T3 CBL CBLB CCAR1 CCNL2 CDC73 CDK12 CHD2 CHRM2 CLIP1 COL12A1 COL18A1 COL1A2 COL3A1 COL5A1 COL5A2 COPA CREB5 CRK CSNK1A1 CTNNA1 CTNNB1 CTTN CUL1 DDX17 DENND4C DHX15 DIAPH1 DIAPH2 DLG2 DYNC1H1 DYNC1I1 E2F3 ECPAS EGR1 EIF3A ELF1 ELF2 ENAH ETFA ETS2 EXOC4 FBXW11 FBXW7 FCHO2 FGFR1 FLNB FOXK2 FOXO3 GAB1 GAB2 GATA6 GNB1 GNG7 GRB2 GRK5 HECTD1 HIF1A HLA-E HNRNPA2B1 HNRNPC HNRNPH1 HNRNPR HNRNPU IL15 ILF3 IQGAP1 IQSEC1 ITCH ITGA1 ITGAV ITPKC JAK1 JAK2 KHDRBS1 KIF1B KLF12 LEPR LIFR LNX1 LRPPRC LRRFIP1 LUC7L LUC7L3 MAP2K1 MAP4 MAPK1 MAPK14 MARK3 MCC MDM4 MECP2 MED13 MEF2A MLLT3 MRTFA MTREX MTUS2 MYBPC3 MYL12A MYO1E MYOF NAMPT NAP1L1 NAV1 NCALD NCKAP1 NCOA2 NCOA3 NCOR1 NCOR2 NEDD4L NF1 NOTCH4 NR3C1 NR4A1 NRG2 NRP1 NUCLEOLIN NUFIP2 NUMA1 NUMB NUP98 P4HA1 PACSIN2 PAFAH1B1 PCM1 PDS5A PICALM PIK3R1 PIP5K1A PIP5K1C PLOD2 PNN PPP2R1B PPP2R5C PPP2R5E PPP3CC PRKCE PRKDC PTBP3 PTK2 PTPN11 PTPN12 PTPN13 PTPRE RAB1A RAB6A RAB7A RABEP1 RANBP2 RASAL2 RBM25 RBM39 RBM5 RC3H1 RCOR1 REL RHOA RLF RNF4 RPL37A RPRD1B RRBP1 RUNX1T1 SAFB SERPINE1 SFPQ SGIP1 SGMS1 SH3PXD2A SIK3 SIPA1L1 SKIL SLC1A1 SLC4A7 SMARCC1 SMURF1 SMURF2 SORBS2 SOS2 SPAG9 SPEN SPTAN1 SPTBN1 SREK1 SRPK2 SRSF11 SRSF4 STAG1 STAT3 STK38L STON2 TAF1 TCAP TCF12 TFDP2 TGFBR2 TGOLN2 THBS1 THOC2 THRAP3 TLN1 TNC TNRC6A TOX TPM1 TPM4 TRA2A TRDN TUBB6 U2SURP UBE2D2 UBE2D3 UBE2G1 UBE2H UBE2K UBE2R2 UBE3A UBR4 UBR5 UGCG VCL VEGFA VMP1 WASF2 WNK1 XRCC5 YAP1 YWHAG YWHAQ ZEB1 ZHX2 ZMYM2 ZNF638
Column: jciinsight-7-154633-s111.xlsx-Microthrombi__v__--Gene
Caption: Supplemental table 13

Paper: PMC8855793
